Paper: PMC9668853
Gene lists read by software from the paper's tables and supplementary files (Rummagene). Names were converted to human gene symbols, whatever the organism studied; row order is not kept.

Column: Table_2.DOCX-0-Cytokine
Caption: IFN-γ, IL-6, IL-2, IL-4, IL-5, IL-13, IL-17, and IL-10, according to the manufacturer’s instructions (**Supplementary Table 1**)  Click here for additional data file
Genes (9): IL5, IL7, IL4, CCL2, IL13, IL6, IL17A, IL2, IL10
